Paper: PMC10363146 (part 27 of 27)
Source: Rummagene, which extracts columns of genes from supplementary tables. Genes are given as human symbols even where the study used another organism, and not in the table's order.

Column: 41598_2023_38681_MOESM1_ESM.pdf-508-MMP13
Caption: statistically significant increase of Myc in normal compared to tumour tissue (Supplementary file, Fig. **S1**)  Supplementary Information
Genes (26): ABHD2 C2CD4C CHM CMSS1 COPG1 CPT1A GUCY1A2 H2AC18 H2AC25 LGMN PAPSS2 PKNOX1 PPIG PPP1CB PXDNL RCN1 SLC29A2 SNX12 SRPX2 STC2 TMED2 TMEM164 TMLHE USP6NL XKR4 ZC3H7A

Column: 41598_2023_38681_MOESM1_ESM.pdf-509-NOTCH4
Caption: statistically significant increase of Myc in normal compared to tumour tissue (Supplementary file, Fig. **S1**)  Supplementary Information
Genes (26): API5 ARHGAP11A ATF3 CD177 CLCC1 DCAF8L2 DUSP4 EXT1 FBXO2 GPR180 HDGFL3 HSPA13 HSPA14 KDM5C LTAP1 MAD2L2 MGAT4A MNAT1 NHSL1 NRCAM PHTF1 PSMA1 RAB27A RAET1G UBR3 ZNF37A

Column: 41598_2023_38681_MOESM1_ESM.pdf-509-ELF4
Caption: statistically significant increase of Myc in normal compared to tumour tissue (Supplementary file, Fig. **S1**)  Supplementary Information
Genes (25): AMBN BAZ2A CD2AP CNTNAP2 COL18A1 CORO1C CRIPT ESM1 GARIN4 GPRC5C H2AC21 HADHB HELLS KLF14 MAPRE1 NCALD POLR3K PROSER2 RELA SEC22B SH3BP2 TRIM37 TRIM59 UBE2R2 UHMK1

Column: 41598_2023_38681_MOESM1_ESM.pdf-509-MAP1LC3B2
Caption: statistically significant increase of Myc in normal compared to tumour tissue (Supplementary file, Fig. **S1**)  Supplementary Information
Genes (23): ADAMTS5 ATP11A AVL9 BMAL1 BRCC3 CDC5L CNIH1 DMPK EXOSC2 GCSAML GLUD2 LMAN2L LRPPRC MRE11 NEFL NHSL3 PALM2AKAP2 POU3F3 SLFN12 SPRING1 TCTN3 UBXN4 VPS26C

Column: 41598_2023_38681_MOESM1_ESM.pdf-509-DDIT3
Caption: statistically significant increase of Myc in normal compared to tumour tissue (Supplementary file, Fig. **S1**)  Supplementary Information
Genes (23): ARFGEF2 BCL2L11 CPA4 DHFR DLL4 DUSP7 EDA FBXO8 FRK GABPB2 GCNT1 HIPK3 HSPA4 ING2 NUDT4 OLFM3 OR10A3 PRKDC RBMS1 TAS1R2 TASOR2 TMEM108 TRAPPC11

Column: 41598_2023_38681_MOESM1_ESM.pdf-509-TRIM5
Caption: statistically significant increase of Myc in normal compared to tumour tissue (Supplementary file, Fig. **S1**)  Supplementary Information
Genes (26): ADAM15 BDNF BHLHE40 CLPTM1 DARS2 EFCAB14 GANAB GPATCH11 HMCN1 ITGA8 KCTD21 KDELR1 LAMA2 LILRB5 NUSAP1 OR1G1 PDIA6 PPME1 PRPS2 SELENOI SKIL SNTB1 STK40 TM9SF4 TMEM39A UTP18

Column: 41598_2023_38681_MOESM1_ESM.pdf-509-EVI5
Caption: statistically significant increase of Myc in normal compared to tumour tissue (Supplementary file, Fig. **S1**)  Supplementary Information
Genes (24): ADAM11 ANKRD40 CAPN6 CSTF2T F2RL1 HNRNPK KCMF1 KCNIP1 KIF4A KNL1 OR2B6 PWP2 RDX RFLNB RNF152 SEMA6B SLC18A2 SSTR5 TMEM79 TRIM40 USP39 VCPIP1 ZFP36L1 ZIC5

Column: 41598_2023_38681_MOESM1_ESM.pdf-509-C21orf67
Caption: statistically significant increase of Myc in normal compared to tumour tissue (Supplementary file, Fig. **S1**)  Supplementary Information
Genes (26): AK2 ANKRD46 ARHGAP17 ATP8B1 CAPRIN1 CD209 CD46 DIPK2B DNAJC10 GDPD1 GOLT1B GRIA1 GTF2E1 KBTBD4 KLHL40 NEO1 PEA15 PPP1R14C PPP2R2B PRR32 RND3 RTN4RL1 SDE2 SH3GLB1 SPC24 STS

Column: 41598_2023_38681_MOESM1_ESM.pdf-509-WNK1
Caption: statistically significant increase of Myc in normal compared to tumour tissue (Supplementary file, Fig. **S1**)  Supplementary Information
Genes (27): ARMC7 ATRN CBX1 CCDC7 COL5A3 COL8A1 DCAF12 ENTPD4 FXR1 GALNT15 GPBP1 GSDMA INVS PCSK6 PPP1R2B PRDM5 PTPN9 RADX REST RLBP1 RNF39 SCN3B SETD7 SPTSSA STXBP5 ZNF664 ZPR1

Column: 41598_2023_38681_MOESM1_ESM.pdf-509-SIAH2
Caption: statistically significant increase of Myc in normal compared to tumour tissue (Supplementary file, Fig. **S1**)  Supplementary Information
Genes (24): AFF2 AOC2 BLVRB CCR10 CHMP7 GNAT2 H2AC6 HAUS2 INTS13 KAZALD1 LIN52 LRP11 LRRTM2 MSI2 NOP10 PIGN POLE4 REG4 SLC36A1 STAU1 TLX1 TNFSF9 UBR1 ZFAND6

Column: 41598_2023_38681_MOESM1_ESM.pdf-509-RFK
Caption: statistically significant increase of Myc in normal compared to tumour tissue (Supplementary file, Fig. **S1**)  Supplementary Information
Genes (26): ARPC2 CALCRL CBFA2T3 CDYL CLRN1 DIAPH3 ERCC6 HMG20A LRPAP1 MPP1 NUCLEOLIN OIP5 PBK PRKCI SLC35A3 SLC71A1 SNX6 STAMBPL1 STX12 TBL1X TGM5 TMEM87B TULP1 VANGL1 WDR26 ZFP91

Column: 41598_2023_38681_MOESM1_ESM.pdf-509-PHLDA1
Caption: statistically significant increase of Myc in normal compared to tumour tissue (Supplementary file, Fig. **S1**)  Supplementary Information
Genes (27): AHSA1 AP3D1 ASAH1 CDC42BPA CEMIP CYP2U1 ETF1 GNPNAT1 HOXC13 JKAMP KICS2 LONP2 LPCAT2 MDGA2 NR5A2 PHOX2A PLPP3 PRDX6 SAP130 SERTAD1 SLC20A2 SMARCD2 SULT1A1 TIMP2 TLCD3A TONSL TTC39B

Column: 41598_2023_38681_MOESM1_ESM.pdf-510-PRICKLE3
Caption: statistically significant increase of Myc in normal compared to tumour tissue (Supplementary file, Fig. **S1**)  Supplementary Information
Genes (26): ABCG2 ADGRE2 CCDC43 CMTM1 DYNAP GGCX GOLPH3L HMCES HPS5 LEO1 NCAPD2 NUP155 PAICS PGC PLEKHM1 RIPK2 RNASE7 SHROOM2 SIGLEC6 TAB2 TAB3 TESK2 TFAM TLCD3B TMEM65 ZBTB7C

Column: 41598_2023_38681_MOESM1_ESM.pdf-510-GOLIM4
Caption: statistically significant increase of Myc in normal compared to tumour tissue (Supplementary file, Fig. **S1**)  Supplementary Information
Genes (24): ACSL1 AMMECR1L CEMIP2 COLGALT2 CSNK1A1 CYFIP1 DACH1 GNB4 IRGC MAN1A1 MRFAP1 MYCBP2 OLIG2 PATJ PIP4K2A RASSF9 RNASE10 SLC12A2 SMC2 SPTLC2 SRMS TWSG1 UGDH YIPF5

Column: 41598_2023_38681_MOESM1_ESM.pdf-510-CD34
Caption: statistically significant increase of Myc in normal compared to tumour tissue (Supplementary file, Fig. **S1**)  Supplementary Information
Genes (26): AACS ACBD5 ADK AQP8 ARHGEF5 BACH1 COQ2 DNM1L EIF2S3 EPHB1 HYAL4 KLHL20 KLRC1 LARP6 LRP1 MAP7D1 PAPPA2 PIK3C2B PLEKHM3 POMK PRKAG2 PSG7 TKT TNKS TPSD1 WASF3

Column: 41598_2023_38681_MOESM1_ESM.pdf-510-MAP3K5
Caption: statistically significant increase of Myc in normal compared to tumour tissue (Supplementary file, Fig. **S1**)  Supplementary Information
Genes (25): ANTXR1 ATRNL1 CBR3 CCDC80 CDC37L1 DCUN1D5 DENND10 EARS2 GSN H3C10 HOXB2 IER5 LASP1 MYH15 NF1 PID1 PJA1 PSG1 RAI1 RUMY1 TBC1D31 TOR1AIP2 XRRA1 ZBTB2 ZNF845

Column: 41598_2023_38681_MOESM1_ESM.pdf-510-RBM8A
Caption: statistically significant increase of Myc in normal compared to tumour tissue (Supplementary file, Fig. **S1**)  Supplementary Information
Genes (26): ADAM7 B3GNT5 C1orf21 CDR2L ELOA EMC2 FAM78B FBLN2 HMGA1 HSP90AB1 IDH2 IFNAR1 INTS14 LAMC1 MAL2 MAP2 MAP4K4 NOVA2 P2RX6 PHF8 RCN2 RTN2 S1PR1 SKA2 TEX15 TTC21B

Column: 41598_2023_38681_MOESM1_ESM.pdf-510-STX5
Caption: statistically significant increase of Myc in normal compared to tumour tissue (Supplementary file, Fig. **S1**)  Supplementary Information
Genes (26): ADAM10 ANGPT2 ATP4A BMI1 CCNY CEP97 CHAF1B CXXC5 DBI DOLK ETHE1 GDPD5 IMMT MYORG NOC3L OVCH2 PAPOLG PDE1C PLXNA1 PREPL RAB32 RHBDD1 TEX12 URB2 USP32 VCP

Column: 41598_2023_38681_MOESM1_ESM.pdf-510-KCNK3
Caption: statistically significant increase of Myc in normal compared to tumour tissue (Supplementary file, Fig. **S1**)  Supplementary Information
Genes (27): ACKR3 ACP1 ALAS1 CAMP CCDC93 CNGA1 CSGALNACT2 CYP51A1 EPHX1 FCF1 FCN3 KCNS2 KMT2A LEPR LURAP1L OR13J1 PLCD4 SACK1G SLC4A5 SLCO5A1 SPESP1 SPOCK1 STEAP3 THEM6 TMEM132A TSPAN17 WIPF2

Column: 41598_2023_38681_MOESM1_ESM.pdf-510-PPP3CA
Caption: statistically significant increase of Myc in normal compared to tumour tissue (Supplementary file, Fig. **S1**)  Supplementary Information
Genes (26): ATP9A B4GALNT4 CEACAM1 DSEL FYTTD1 GABRD ISCA1 LAMC2 LNPK MLLT3 NHLRC2 NR0B2 PARP8 PLXNA3 RASGRF2 RGPD4 RGS7BP RHAG RHOD SLC66A3 SNX2 STARD13 TANC1 TEX10 TIE1 TMEM127

Column: 41598_2023_38681_MOESM1_ESM.pdf-510-GADD45A
Caption: statistically significant increase of Myc in normal compared to tumour tissue (Supplementary file, Fig. **S1**)  Supplementary Information
Genes (26): AKIP1 AMBRA1 ATG2A ATP11C BLTP3B COX7A2L CSNK1G1 FOXO1 FRG2B FSD1 GPR137B HNRNPC IFIH1 MACF1 MTERF4 MYO5C PTGER2 RSPO3 SDCBP SEC31A SMN1 SPINT2 SPNS2 SSR3 WBP2 ZC2HC1A

Column: 41598_2023_38681_MOESM1_ESM.pdf-510-LIMA1
Caption: statistically significant increase of Myc in normal compared to tumour tissue (Supplementary file, Fig. **S1**)  Supplementary Information
Genes (27): ADAM9 DAAM2 DGAT2 DUSP14 E2F5 FGFR1OP2 GALNT12 GRK5 HMGCR HOXD8 INSIG2 KRT35 LRP6 MOV10 MRPS14 NUDT21 PNRC2 SLC23A2 SLC6A6 SLC9C2 TMEM62 TOR1A TSEN34 TUBGCP5 ZNF576 ZNF687 ZRANB3

Column: 41598_2023_38681_MOESM1_ESM.pdf-510-GSTM3
Caption: statistically significant increase of Myc in normal compared to tumour tissue (Supplementary file, Fig. **S1**)  Supplementary Information
Genes (27): ADAMTS4 ADGRF1 CPSF4L DTX4 EGLN1 ERCC6L2 FAAP24 FAM25A GRIK3 HBD HHIPL2 KIF11 LAMP1 LIPA NR6A1 PSAT1 RAB29 RFX3 RFX7 RNF20 SCUBE3 SEC14L1 SLURP1 SRP68 TAF5L THSD4 TMEM268

Column: 41598_2023_38681_MOESM1_ESM.pdf-511-BSDC1
Caption: statistically significant increase of Myc in normal compared to tumour tissue (Supplementary file, Fig. **S1**)  Supplementary Information
Genes (26): ARID5B BLOC1S6 CD55 CES5A CHCHD6 DEK FBXW2 FOXR1 FUT5 KCNC1 LTBP3 NCBP1 PLXDC2 PRXL2C PTGER3 RERE RRAGA RSL1D1 SESN3 SLC45A4 SPRY4 SPTLC1 STAU2 STK32C UBE2I WBP11

Column: 41598_2023_38681_MOESM1_ESM.pdf-511-UGT1A5
Caption: statistically significant increase of Myc in normal compared to tumour tissue (Supplementary file, Fig. **S1**)  Supplementary Information
Genes (27): ACAP2 ADGRL4 ATP6V0E1 BST2 CCSER2 COL15A1 CSPG4 EGFR ENDOD1 ERCC4 ERGIC2 F2R FBXO48 FHL5 GLO1 GTF2H3 HOXD4 KIF5C KLC1 LAMA5 LRRC10 NALF1 PTPRU TENT5A UGGT1 USP36 XRN1

Column: 41598_2023_38681_MOESM1_ESM.pdf-511-CD274
Caption: statistically significant increase of Myc in normal compared to tumour tissue (Supplementary file, Fig. **S1**)  Supplementary Information
Genes (26): ABO ANKRD31 ATIC CNNM2 DESI2 DYSF ESCO2 FAM217B FOXA1 GPR160 GRM1 MEIS1 MFSD11 MRPL42 MTOR NOMO3 NRAS OAZ2 PIAS1 PRRC2B SOD3 SPAST STT3A TTF2 UBE2Z ZNF174

Column: 41598_2023_38681_MOESM1_ESM.pdf-511-FUNDC2P2
Caption: statistically significant increase of Myc in normal compared to tumour tissue (Supplementary file, Fig. **S1**)  Supplementary Information
Genes (27): AARS1 ACBD3 CARS1 CHAMP1 EIF3C GNG4 GPRIN1 GRIN2C GTF2H1 HASPIN JAM3 LGI4 MANF OPA1 PCDH12 PDE3B PEX13 PRR15 RACGAP1 RAD54L2 RGS9BP SDC2 TRIM63 TTYH2 UAP1 UNC45A VN1R5

Column: 41598_2023_38681_MOESM1_ESM.pdf-511-DHRS7
Caption: statistically significant increase of Myc in normal compared to tumour tissue (Supplementary file, Fig. **S1**)  Supplementary Information
Genes (26): APBB2 BMPR2 CDK1 DIO3 DNMT1 FETUB GABRQ GPATCH8 INMT KAT7 KCNN3 KCTD20 KIF20B KLF7 KLHL15 LMO4 LRBA LYVE1 MGST1 PROX1 RCE1 RIOX2 SRPRB TANGO6 TNFAIP1 TRMT10A

Column: 41598_2023_38681_MOESM1_ESM.pdf-511-UBXN7
Caption: statistically significant increase of Myc in normal compared to tumour tissue (Supplementary file, Fig. **S1**)  Supplementary Information
Genes (25): BUB1B CDC42 CTDSPL DCAF16 DDX52 DERA DPP8 DRAM2 FAM53C H3-5 KCTD3 LRRC52 MUCL1 PCNX1 POFUT3 RAB9B RITA1 SFT2D2 SRP54 STRBP TGFBR2 TOR1B UBE2V2 VCF1 WDR47

Column: 41598_2023_38681_MOESM1_ESM.pdf-511-BTBD3
Caption: statistically significant increase of Myc in normal compared to tumour tissue (Supplementary file, Fig. **S1**)  Supplementary Information
Genes (27): BAHD1 BLNK CCDC136 CEP85 CTSD GLCE GOLGA7 HEATR5B KCNC3 KLHL5 METTL14 MINDY2 PHKB PIGB PRMT3 RAB14 SEC14L4 SEL1L SERPINB8 SHTN1 SIGLEC1 SNX3 TP53BP2 TSPAN9 TTC9 USP28 YWHAB

Column: 41598_2023_38681_MOESM1_ESM.pdf-511-DCAF6
Caption: statistically significant increase of Myc in normal compared to tumour tissue (Supplementary file, Fig. **S1**)  Supplementary Information
Genes (27): AOPEP BMP6 C1D CHSY3 CPB2 CREG2 DHDDS FASTKD2 HS2ST1 LMNA MCM10 MED30 MSH2 PAPOLA PLD5 PRDX1 RNF144B RNGTT RPS27L SEC63 SESN2 SIRPB1 SLC10A3 TMTC2 VDAC2 WASF2 ZNF652

Column: 41598_2023_38681_MOESM1_ESM.pdf-511-SERBP1
Caption: statistically significant increase of Myc in normal compared to tumour tissue (Supplementary file, Fig. **S1**)  Supplementary Information
Genes (25): ALAS2 ANXA9 ARTN CHST3 CNOT1 DLG5 GPR179 IFITM1 INCENP LCE1E LYST MED21 NDE1 NEUROG3 POC1A PPT1 RAB11FIP5 RNF187 RRAS2 SEC24A SEMA4C SLC28A3 TMCC1 TMEM192 ZNF778

Column: 41598_2023_38681_MOESM1_ESM.pdf-511-RNF7
Caption: statistically significant increase of Myc in normal compared to tumour tissue (Supplementary file, Fig. **S1**)  Supplementary Information
Genes (25): ALDH9A1 C1QL1 CDC73 CDH13 CEBPG GDF6 GPR88 GRHPR HADHA KCNH1 KCNH4 MAN1B1 MCMDC2 OXSR1 POLQ POLR2B SLC17A3 SNX7 ST6GALNAC4 STX6 TMEM72 TOB1 UBA1 UTP15 ZNF670

Column: 41598_2023_38681_MOESM1_ESM.pdf-511-SGPP1
Caption: statistically significant increase of Myc in normal compared to tumour tissue (Supplementary file, Fig. **S1**)  Supplementary Information
Genes (27): AXIN1 BRD2 BZW2 CACNA2D1 CACYBP CNST DHRS3 E2F7 FBXO42 FURIN GABPB1 HNRNPU KIAA0319L LRCH3 LYSMD2 MPZL2 PCNT PLBD2 RAD50 SGO1 SLC16A3 SLC7A14 SMYD3 STK3 TMEM131L TP53I11 TRAF6

Column: 41598_2023_38681_MOESM1_ESM.pdf-512-ATP10D
Caption: statistically significant increase of Myc in normal compared to tumour tissue (Supplementary file, Fig. **S1**)  Supplementary Information
Genes (25): ADARB1 ASPM B3GNT2 CCDC47 DAG1 ELOVL1 GPATCH3 GTF3C1 HERC2 LCORL LRRC1 METTL13 MYRIP NAP1L2 PARP9 PDXK POLR2D PPIF PRDX3 RNF133 RPA2 RXRA SH3KBP1 SLC26A11 TFDP1

Column: 41598_2023_38681_MOESM1_ESM.pdf-512-LASS1
Caption: statistically significant increase of Myc in normal compared to tumour tissue (Supplementary file, Fig. **S1**)  Supplementary Information
Genes (24): AZI2 BANK1 BRPF3 DNAJC25 ELK4 EN2 GLS2 HLTF IL2RA IVNS1ABP KRT15 NDFIP1 PDGFC PEDS1 PIP4K2C PTPN4 SBSN STEAP4 THAP12 UGT1A3 UQCRC2 WDR31 XDH ZNF462

Column: 41598_2023_38681_MOESM1_ESM.pdf-512-DNAJB4
Caption: statistically significant increase of Myc in normal compared to tumour tissue (Supplementary file, Fig. **S1**)  Supplementary Information
Genes (24): ACADSB ARAP2 CEP55 COL6A6 CYP4Z1 FANCD2 FGFR2 FRAS1 GALNT7 GRSF1 H2BC15 IGFL4 LINGO2 MAGEE1 MTMR9 NALF2 OTUD4 PIK3C3 POLR3D PRKD3 RAD54B TAOK1 TNFRSF10B ZNF667

Column: 41598_2023_38681_MOESM1_ESM.pdf-512-SCRIB
Caption: statistically significant increase of Myc in normal compared to tumour tissue (Supplementary file, Fig. **S1**)  Supplementary Information
Genes (26): AAMP CYRIA DDA1 FAM219A KCNT1 KPNA2 LAMB2 LYG2 MOSPD2 MS4A2 MTAP NANS NODAL NUDT11 NUMBL NUP62CL OPALIN PPP2CB SIRPD SNAPC3 SNIP1 SP140L THOC2 USP37 ZNF367 ZNF79

Column: 41598_2023_38681_MOESM1_ESM.pdf-512-AFF3
Caption: statistically significant increase of Myc in normal compared to tumour tissue (Supplementary file, Fig. **S1**)  Supplementary Information
Genes (25): ASB9 CNN3 CTDSP2 DCAF13 EIF2S1 ETV5 FBXO28 HK1 KIZ KPNA4 LARGE1 PCDH11X PDCD4 PSMD3 PTPRF RAPGEF1 RHOJ RNF149 RNF26 SLC71A2 STX17 TINCR TMEM273 TNFRSF10D ZDHHC2

Column: 41598_2023_38681_MOESM1_ESM.pdf-512-TRIM2
Caption: statistically significant increase of Myc in normal compared to tumour tissue (Supplementary file, Fig. **S1**)  Supplementary Information
Genes (25): ABCA2 APMAP ATXN7L3B BCAS2 CDK2 EFNA5 EPC2 GSK3B HEATR1 HS3ST4 IL1R2 KRT38 MAPK14 MYNN NPAT P3H3 PALM2AKAP2 PDCL PIAS2 PTPRG RAB5A SAMD9 SATL1 SHISA5 SLC25A46

Column: 41598_2023_38681_MOESM1_ESM.pdf-512-USP48
Caption: statistically significant increase of Myc in normal compared to tumour tissue (Supplementary file, Fig. **S1**)  Supplementary Information
Genes (25): BTBD1 CALU COL14A1 DHX8 DNMT3B EPN3 FRMD8 GCC1 HOMER2 IGSF9B INPP1 KIF13A LONP1 LRRC17 MACIR MAP1B MTUS1 MUC2 PPP4R3B PRDM10 RFFL SPIDR TBC1D2B TNPO3 UTP23

Column: 41598_2023_38681_MOESM1_ESM.pdf-512-MC4R
Caption: statistically significant increase of Myc in normal compared to tumour tissue (Supplementary file, Fig. **S1**)  Supplementary Information
Genes (27): ASAH2B CALR3 CAPN14 CCNI CLOCK EPHB2 GPR4 GRID2 HAUS6 HOXB5 IFI16 KCNJ6 LAMP2 LMBR1 LYPLA1 MAP4 MIB1 NBPF3 OSBPL3 PKMYT1 POC1B RAPGEF6 SMC1A SMS SUCLG2 TMX1 USP24

Column: 41598_2023_38681_MOESM1_ESM.pdf-512-SEMA4G
Caption: statistically significant increase of Myc in normal compared to tumour tissue (Supplementary file, Fig. **S1**)  Supplementary Information
Genes (25): ARSK CAST CYYR1 DCDC1 EGFL7 G3BP1 GBA1 INSIG1 LURAP1 MED13 MERTK NAF1 RCL1 RESF1 SDF4 SMARCA2 SSH1 SYNJ2 TAAR9 TAS2R50 THBS1 TMEM74 TRIML2 VRK2 ZNF598

Column: 41598_2023_38681_MOESM1_ESM.pdf-512-SLK
Caption: statistically significant increase of Myc in normal compared to tumour tissue (Supplementary file, Fig. **S1**)  Supplementary Information
Genes (24): AKT3 ASXL2 CFAP418 CTTNBP2NL ENDOU EXOC6 GALNT2 GALNTL6 GKN1 IQCF5 MARS2 NEK1 P4HB PHACTR4 PLPP1 RRN3 RSPRY1 SAMD4A SCRG1 SNRPN TMEM64 UBE2D1 VPS13B VPS33A

Column: 41598_2023_38681_MOESM1_ESM.pdf-512-ATP6V1H
Caption: statistically significant increase of Myc in normal compared to tumour tissue (Supplementary file, Fig. **S1**)  Supplementary Information
Genes (24): ABI2 ANKRD17 AP4E1 APOLD1 BCKDK BCL6B BCOR CENPI COL4A5 CYB5R5 DGKE ESYT1 EXOC5 HIPK2 HK2 MMRN2 MPP3 PDLIM2 PRCP RGS17 SMG1 TMPPE TRAPPC8 UBE2D2

Column: 41598_2023_38681_MOESM1_ESM.pdf-513-LCE1B
Caption: statistically significant increase of Myc in normal compared to tumour tissue (Supplementary file, Fig. **S1**)  Supplementary Information
Genes (24): ADH5 CCNB2 CCNE2 CDK6 DNAJC16 EIF5A2 EIPR1 EPS15L1 GPBP1L1 HLCS LCOR LRRTM3 OTUD7B PDE4DIP PLP2 PRDM4 SQSTM1 STX1A SUV39H2 TCF12 TIRAP TRAF3 ZNF436 ZNF518B

Column: 41598_2023_38681_MOESM1_ESM.pdf-513-CALB2
Caption: statistically significant increase of Myc in normal compared to tumour tissue (Supplementary file, Fig. **S1**)  Supplementary Information
Genes (24): ASIC4 BARD1 EEIG2 GGA2 GNPDA2 HIGD1A KDM1A MGAT2 NTN4 PCDHA4 PCDHGA7 PLPP4 RAB3D RMDN1 SERINC1 SH3BP4 SNAPC1 SORT1 SPTBN2 TRIM62 UBE2E1 UTP3 VPS4B ZNF619

Column: 41598_2023_38681_MOESM1_ESM.pdf-513-KIF23
Caption: statistically significant increase of Myc in normal compared to tumour tissue (Supplementary file, Fig. **S1**)  Supplementary Information
Genes (26): ATL3 BUB3 CNOT8 CRTC3 CYP39A1 DAB1 GLP2R HAT1 IGF2BP3 ISY1 KDSR MMP3 NOS3 PIGA PIMREG RNF2 SLC39A11 SLX4IP SPATA32 SRD5A1 SRXN1 TMEM38B TOR1AIP1 TPX2 UBAP2L ZNF791

Column: 41598_2023_38681_MOESM1_ESM.pdf-513-LOC90246
Caption: statistically significant increase of Myc in normal compared to tumour tissue (Supplementary file, Fig. **S1**)  Supplementary Information
Genes (24): ACTN4 ADIPOR1 ANKRD34C CADM2 ECD ENTPD7 GPALPP1 LIG3 MAP3K20 PBX3 PHAX PIAS3 POLR1G PRMT2IP PRSS8 PSIP1 SLC30A5 SPEN SPTAN1 TMEM97 TMOD2 TRIO VAPA VAV2

Column: 41598_2023_38681_MOESM1_ESM.pdf-513-BAX
Caption: statistically significant increase of Myc in normal compared to tumour tissue (Supplementary file, Fig. **S1**)  Supplementary Information
Genes (25): AFG2B CDK8 CHSY1 CMTM6 FBXO30 FOXN2 FRMD4A H4C16 IPO9 LIMD1 LPCAT4 MISP MOB4 NIBAN2 OGFOD1 OSBPL8 PCDHGA9 PDZD7 PRRT4 RMI2 SAR1A SLC25A40 SMCR8 THBS4 TOPBP1

Column: 41598_2023_38681_MOESM1_ESM.pdf-513-NBEAL1
Caption: statistically significant increase of Myc in normal compared to tumour tissue (Supplementary file, Fig. **S1**)  Supplementary Information
Genes (26): ABCA3 AGTPBP1 ALG3 ARRB1 EEF1AKMT3 EMC3 EXPH5 GIGYF2 GULP1 LTBP1 PIGV PLSCR4 RGPD5 RNF169 SCAPER SERPINH1 SINHCAF SLIT3 SNAPC5 SYCE2 SYNM TLK1 TTLL7 WAPL ZNF699 ZNF749

Column: 41598_2023_38681_MOESM1_ESM.pdf-513-NQO1
Caption: statistically significant increase of Myc in normal compared to tumour tissue (Supplementary file, Fig. **S1**)  Supplementary Information
Genes (25): AASDHPPT AJM1 CNOT11 FILIP1 FOXK2 GJA4 GPC1 IL4R KIF18A METAP2 MFN2 MYT1 NACC2 NME1-NME2 OCRL OR13C5 PANK3 PIAS4 PIGK RAB4A SCIN SNW1 TSLIG2 UVRAG VPS13D

Column: 41598_2023_38681_MOESM1_ESM.pdf-513-CLN3
Caption: statistically significant increase of Myc in normal compared to tumour tissue (Supplementary file, Fig. **S1**)  Supplementary Information
Genes (27): AGPAT3 AOC3 CAND1 CHUK CRK DSCAM DSE ELOVL6 H4C8 HBG2 KRT4 LAMC3 LRP8 MAMDC2 MAN2A2 PARPBP POSTN RAD51 SPAG9 SPINK7 SYTL3 TFRC TNK2 TTLL4 ULBP3 VEZF1 ZSCAN32

Column: 41598_2023_38681_MOESM1_ESM.pdf-513-GOLGA8E
Caption: statistically significant increase of Myc in normal compared to tumour tissue (Supplementary file, Fig. **S1**)  Supplementary Information
Genes (25): BABAM2 CLSTN1 DLC1 DNAJC22 ENOX2 ERAP2 EXOSC6 FER GRB2 HDIP1 MDH1 PLEKHA3 PLK1 PPL PRCC PROCR RPS4Y2 SACK1D SHC3 SLC17A5 SLC29A3 SLC3A2 STOX1 TRAM2 VDR

Column: 41598_2023_38681_MOESM1_ESM.pdf-513-WDR12
Caption: statistically significant increase of Myc in normal compared to tumour tissue (Supplementary file, Fig. **S1**)  Supplementary Information
Genes (25): ADCY5 ASPNAT CEBPZ CTSO CUL5 GLDC IFITM3 KDM5B KPRP NTNG2 PCBP1 POLD3 PRPS1L1 RAPGEF4 RPL7L1 SEC61A1 SHISAL1 SLC60A2 SMC4 SOCS5 SOCS7 TMEM14A TRAPPC10 WDHD1 ZNF646

Column: 41598_2023_38681_MOESM1_ESM.pdf-513-KLHL33
Caption: statistically significant increase of Myc in normal compared to tumour tissue (Supplementary file, Fig. **S1**)  Supplementary Information
Genes (25): AHRR AKR1C3 CBL DCP1A EEPD1 FAM222A GDF1 GINM1 GSTA1 HEXA HSPA9 IBTK IGF2BP2 KCNA2 MAGT1 MMRN1 MYH10 NMD3 PIK3R4 PLXNB3 PRKD2 RPS6KA2 RUFY2 SEC24B TRIM68

Column: 41598_2023_38681_MOESM1_ESM.pdf-514-SET
Caption: statistically significant increase of Myc in normal compared to tumour tissue (Supplementary file, Fig. **S1**)  Supplementary Information
Genes (26): ADSS2 ANXA7 ARL5A B4GALT4 BCL6 CCDC146 CCER1 COX14 DPF3 ELAVL3 GABRA4 GAN IFIT2 INPP4A KRTAP4-4 OR11H4 OR56A4 OR8H1 PLP1 PRUNE1 RPS6KA3 RPS6KC1 SCNN1A SLC19A2 SLC38A10 UBE2T

Column: 41598_2023_38681_MOESM1_ESM.pdf-514-LOC643837
Caption: statistically significant increase of Myc in normal compared to tumour tissue (Supplementary file, Fig. **S1**)  Supplementary Information
Genes (25): ASB1 CACNB4 DNTTIP2 FAM163B FBXL4 GMPR GNRH2 HIPK1 IGSF3 KIF18B KRTAP4-7 MAP3K14 MCC MPHOSPH9 NEIL2 NRG3 OGFRL1 OR1A2 OR5AR1 OR8J3 PCDH7 PPP1R3D SMAD2 TAS2R16 UNC5B

Column: 41598_2023_38681_MOESM1_ESM.pdf-514-MCART1
Caption: statistically significant increase of Myc in normal compared to tumour tissue (Supplementary file, Fig. **S1**)  Supplementary Information
Genes (26): CCT2 DENND5B EIF1AD GOLGA6C ILF2 KLHL3 KPLCE LHX3 MATN2 MBOAT1 MCM6 MFGE8 MIA2 MLPH NUDT16L1 NUP62 OR1D4 OR5B2 OR9I1 PMP2 PSMB5 SMG5 TAS2R9 TBC1D14 USP34 ZFR

Column: 41598_2023_38681_MOESM1_ESM.pdf-514-ITCH
Caption: statistically significant increase of Myc in normal compared to tumour tissue (Supplementary file, Fig. **S1**)  Supplementary Information
Genes (23): ALPP ATL2 AURKA BTG2 CCT8 CDCA8 CLDN16 GCN1 GOSR1 GPR12 HTR3A OR1N2 OR5K4 OR9K2 PAQR4 PLD1 PLEKHG1 RPN2 SVIL THAP1 TMEM89 ZFAND1 ZNF134

Column: 41598_2023_38681_MOESM1_ESM.pdf-514-CLEC14A
Caption: statistically significant increase of Myc in normal compared to tumour tissue (Supplementary file, Fig. **S1**)  Supplementary Information
Genes (23): C5orf52 CASP3 CKAP2L CPSF2 CYB561A3 DOP1B EFHB ELMOD1 ELN ERLEC1 FOLR2 HDAC3 OR4A15 OR5L1 PCM1 PRAMEF13 RFC1 SLC30A9 SLC5A12 VKORC1L1 WBP1L ZNF420 ZWINT

Column: 41598_2023_38681_MOESM1_ESM.pdf-514-NUDT16P1
Caption: statistically significant increase of Myc in normal compared to tumour tissue (Supplementary file, Fig. **S1**)  Supplementary Information
Genes (26): CCNK CCNO CDK12 CHPT1 CSRP3 GEMIN4 HEXIM1 HTR5A KLHDC8A LAP3 NBPF1 NUP205 OR4C3 OR6C68 PCLAF PRMT8 RBL1 REEP5 SH3BP5 SNAPC2 SP3 SPMAP2 TIMM17A TRAPPC9 USP26 WARS1

Column: 41598_2023_38681_MOESM1_ESM.pdf-514-MRAP2
Caption: statistically significant increase of Myc in normal compared to tumour tissue (Supplementary file, Fig. **S1**)  Supplementary Information
Genes (24): BCL9L BYSL CADPS CCDC197 CHST11 CPA3 DHRSX DNAH3 DNM3 IFNA7 KLHL2 LDB2 MAT1A NDST2 OPRPN OR4K17 OR6N2 PAK5 R3HDM1 SCAF4 SLC1A2 SYK USP46 XKR6

Column: 41598_2023_38681_MOESM1_ESM.pdf-514-ETS1
Caption: statistically significant increase of Myc in normal compared to tumour tissue (Supplementary file, Fig. **S1**)  Supplementary Information
Genes (26): ADAM18 AIFM2 ANKRD34A C3orf70 CASK CFHR5 DEFB129 GNG8 IFNK IKZF5 LCLAT1 MAOA NOP58 ODF4 OR51A4 OR7A5 PLG PSG4 PTPN20 SEC23B SPCS1 SSMEM1 TAF1B WDPCP ZCCHC17 ZNF785

Column: 41598_2023_38681_MOESM1_ESM.pdf-514-FAM18B
Caption: statistically significant increase of Myc in normal compared to tumour tissue (Supplementary file, Fig. **S1**)  Supplementary Information
Genes (26): ATXN3L C1orf105 C8orf33 CA11 CHRNA1 CLASP1 DEFB126 EXOC3L2 FAM181A FCHSD2 IL25 INTS8 JAZF1 KALRN KCNV1 KLF10 KLF5 MITF OPRD1 OR51I2 OR7G1 PRRC1 RLIM SERPINB10 TK1 TSKU

Column: 41598_2023_38681_MOESM1_ESM.pdf-514-IREB2
Caption: statistically significant increase of Myc in normal compared to tumour tissue (Supplementary file, Fig. **S1**)  Supplementary Information
Genes (25): ATP6AP1 BARHL2 CDC42SE1 CDKL5 CENPA CNIH4 CNTN5 COL4A1 DLGAP5 DTL FMR1 HSDL2 KCNK18 KLHL21 LMNTD1 MRPL37 NRBP1 OR10G4 OR51S1 OR8D2 PHC3 PPP4R3C SLC35A5 TMEM250 TMEM37

Column: 41598_2023_38681_MOESM1_ESM.pdf-514-SLC25A33
Caption: statistically significant increase of Myc in normal compared to tumour tissue (Supplementary file, Fig. **S1**)  Supplementary Information
Genes (23): AP2A1 ARID1A ATP1A1 BEND2 FOXB1 GPX5 IQGAP3 KIF13B LRP10 MAPKAP1 MFSD2B MIGA1 NLGN1 OR10H1 OR52R1 OR8D4 PLA2G2C POLR2A RUSC1 SOX2 TWIST2 WDR76 WNK4

Column: 41598_2023_38681_MOESM1_ESM.pdf-515-SPTLC3
Caption: statistically significant increase of Myc in normal compared to tumour tissue (Supplementary file, Fig. **S1**)  Supplementary Information
Genes (7): FAF1 FMR1NB IGSF21 MND1 SPATA31E1 TXNDC16 ZNF766

Column: 41598_2023_38681_MOESM1_ESM.pdf-515-NCEH1
Caption: statistically significant increase of Myc in normal compared to tumour tissue (Supplementary file, Fig. **S1**)  Supplementary Information
Genes (8): FOXD2 HDAC2 KIF1B MAP4K5 NRG2 PIGF RECK YBX1

Column: 41598_2023_38681_MOESM1_ESM.pdf-515-GPN2
Caption: statistically significant increase of Myc in normal compared to tumour tissue (Supplementary file, Fig. **S1**)  Supplementary Information
Genes (7): EPC1 KCNQ1 KLF6 PAQR3 RAPH1 RUMY4 ZNF543

Column: 41598_2023_38681_MOESM1_ESM.pdf-515-RABL3
Caption: statistically significant increase of Myc in normal compared to tumour tissue (Supplementary file, Fig. **S1**)  Supplementary Information
Genes (6): ACLY CCNE1 GRIA2 MRPL15 SYNGR2 ZNF704

Column: 41598_2023_38681_MOESM1_ESM.pdf-515-LOC90586
Caption: statistically significant increase of Myc in normal compared to tumour tissue (Supplementary file, Fig. **S1**)  Supplementary Information
Genes (7): ANGPT1 GAA SLC38A7 SPATA6 SYVN1 TNXB UBASH3B

Column: 41598_2023_38681_MOESM1_ESM.pdf-515-ENPP2
Caption: statistically significant increase of Myc in normal compared to tumour tissue (Supplementary file, Fig. **S1**)  Supplementary Information
Genes (6): AMPH CEP20 DLL1 FZD10 NPBWR1 RAB6B

Column: 41598_2023_38681_MOESM1_ESM.pdf-515-C8orf83
Caption: statistically significant increase of Myc in normal compared to tumour tissue (Supplementary file, Fig. **S1**)  Supplementary Information
Genes (7): ADAT1 LPIN2 MFSD1 PCNA PPA1 SH3TC2 VPS35

Column: 41598_2023_38681_MOESM1_ESM.pdf-515-TDRG1
Caption: statistically significant increase of Myc in normal compared to tumour tissue (Supplementary file, Fig. **S1**)  Supplementary Information
Genes (7): CIMAP2 DOCK9 ERCC6L PRKG1 REM1 UCHL5 VPS41

Column: 41598_2023_38681_MOESM1_ESM.pdf-515-KIF2C
Caption: statistically significant increase of Myc in normal compared to tumour tissue (Supplementary file, Fig. **S1**)  Supplementary Information
Genes (7): ACAT2 DDX47 FKBP15 FLNB PUM3 TFB2M ZNF496

Column: 41598_2023_38681_MOESM1_ESM.pdf-515-SUMO1
Caption: statistically significant increase of Myc in normal compared to tumour tissue (Supplementary file, Fig. **S1**)  Supplementary Information
Genes (7): APOH DPYD FAT4 KASH5 NOTCH3 RAB35 SYTL4

Column: 41598_2023_38681_MOESM1_ESM.pdf-515-SOX8
Caption: statistically significant increase of Myc in normal compared to tumour tissue (Supplementary file, Fig. **S1**)  Supplementary Information
Genes (7): CLPB CTNND2 CYB5R1 MRPL3 PLAC1 SAMD12 SHPRH
